Paper: PMC12893106
Gene lists read by software from the paper's tables and supplementary files (Rummagene). Names were converted to human gene symbols, whatever the organism studied; row order is not kept.

Column: jciinsight-11-183392-s292.xlsx-Fig_7B-Relative_mRNA_levels_in_HK-2_cells
Genes (6): ACOX1, COL1A1, CPT1A, CPT1B, PPARA, PPARGC1A
